Paper: PMC6079284
Gene lists read by software from the paper's tables and supplementary files (Rummagene). Names were converted to human gene symbols, whatever the organism studied; row order is not kept.

Column: WJG-24-3222.nxml--ABC_transporter
Caption: or blockade of the transporter-induced signalling pathways represent the options for impeding ABC transporters activity[1**2**]  Selected ATP-binding cassette transporters responsible for the development of multi-drug resistance, their experimental inhibitors and drug specificityABCB1II generation: Valspodar, zosuquidarIII generation: Tariquidar, OC144-093ABCC1ABCC2ABCC3ABCC5ABCG2
Genes (6): ABCB1, ABCC1, ABCC2, ABCC3, ABCC5, ABCG2
